Paper: PMC8536774
Source: Rummagene, which extracts columns of genes from supplementary tables. Genes are given as human symbols even where the study used another organism, and not in the table's order.

Column: 41598_2021_Article_99637.nxml--Unnamed_4
Caption: Inspired by the decision hierarchy depicted in Fig. **2**  Components of the MADM problemDescriptionC29C30C31C32C33C34C35C36C37C38C39C40C41C42
Genes (9): C12orf57, C2, C3, C4A, C5, C6, C7, C9, SUPT20H

Column: 41598_2021_Article_99637.nxml--Unnamed_6
Caption: Inspired by the decision hierarchy depicted in Fig. **2**  Components of the MADM problemDescriptionC29C30C31C32C33C34C35C36C37C38C39C40C41C42
Genes (8): CD82, CDK5RAP1, CKLF, CNOT11, MIEN1, POLR3E, POLR3F, POLR3G
